Paper: PMC10066923
Source: Rummagene, which extracts columns of genes from supplementary tables. Genes are given as human symbols even where the study used another organism, and not in the table's order.

Column: v1.xml-Table3-Gene
Genes (17): TMCO4, KIF17, SH2D5, DCBLD1, ABCA7, CD2AP, TREML1, NUS1, EIF4G3, CNN2, CDA, GOPC, EML6, POLR2E, TREM2, ARHGAP45, ROS1
